Paper: PMC6925228
Gene lists read by software from the paper's tables and supplementary files (Rummagene). Names were converted to human gene symbols, whatever the organism studied; row order is not kept.

Column: 41467_2019_13694_MOESM9_ESM.xlsx-SuppFig1A-Variable_measured; 41467_2019_13694_MOESM9_ESM.xlsx-RawData_Nanostring-Variable_measured; 41467_2019_13694_MOESM7_ESM.xlsx-TargetSequences_Nanostring-Gene_Name; 41467_2019_13694_MOESM5_ESM.xlsx-resultsNanostring-Unnamed_0
Caption: or on biological relevance was validated using a customized nanoString nCounter panel (Supplementary Data **5**)  Supplementary Dataset 5
Genes (80): ACAT1 ATP5F1A ATP5F1B ATP5F1C ATP5MC1 ATP5MC3 ATP5MG ATP5PF ATP5PO ATRNL1 CHCHD10 CKMT2 CLASP1 COPA COX10 COX5A COX6B1 COX6C COX7A2 COX7B COX7C COX8A COXFA4 CYC1 CYCS DECR1 DES DLAT DRG2 ESRRA FOXO1 GABPA GLRX5 GOT1 GOT2 H3-3B HSPA8 KLF5 KMT2C MDH1 MDM4 MPC1 MRLN MRPL34 MT-ND6 MTX2 MYOZ1 NAMPT NDUFA6 NDUFA8 NDUFAB1 NDUFB1 NDUFB10 NDUFB3 NDUFC1 NFIC NRF1 PDHA1 PDHB PERM1 PPARGC1A PPARGC1B RAB14 RNF4 RSPO3 SDHB SDHD SLC25A4 TFAM TPT1 TRIM69 UQCR10 UQCRB UQCRFS1 UQCRH UQCRHL UQCRQ USP6 USP9X VEGFA
